Paper: PMC12650065
Gene lists read by software from the paper's tables and supplementary files (Rummagene). Names were converted to human gene symbols, whatever the organism studied; row order is not kept.

Column: biomedicines-13-02592.nxml-Table_3-Gene
Genes (30): ACVR2A ARID1A BRCA2 CREBBP DOCK3 HLA-B IRS1 KMT2B KMT2C KMT2D LARP4B MBD6 MSH3 MTOR PDS5B PGM5 PHF2 POLE RGS12 RNF213 RNF43 RPL22 TCERG1 TRIO TTK UBR5 UPF3A XYLT2 ZBTB20 ZFHX3
